Paper: PMC11585170
Gene lists read by software from the paper's tables and supplementary files (Rummagene). Names were converted to human gene symbols, whatever the organism studied; row order is not kept.

Column: 10194_2024_1922_MOESM1_ESM.xlsx-Table_S2-Table_S2_Genetic_Instruments_for_Plasma_Proteins
Genes (1428): A2M, A2ML1, A4GALT, A4GNT, ABLIM3, ABO, ACAA1, ACADSB, ACADVL, ACAN, ACAP2, ACAT2, ACE, ACP1, ACP5, ACP6, ACVRL1, ACYP2, ADA2, ADAM22, ADAM23, ADAMTS13, ADAMTS5, ADAMTSL1, ADAMTSL2, ADGRE2, ADGRF5, ADGRG1, ADH1B, ADH1C, ADH5, ADH6, ADH7, ADI1, ADIPOQ, ADSS1, AFM, AGER, AGRN, AGT, AHSG, AIF1, AIF1L, AK1, AKR1A1, AKR1B1, AKR1C3, AKR1C4, AKR7A2, AKR7A3, ALAD, ALCAM, ALDH1A1, ALDH2, ALDH3A1, ALDH3B1, ALKBH3, ALPG, AMIGO2, AMY1A, AMY2A, AMY2B, ANG, ANGPT1, ANGPT2, ANGPTL1, ANGPTL3, ANKRD27, ANTXR2, ANXA1, ANXA11, ANXA2, ANXA4, ANXA5, AOC1, AOC2, AP2A2, APCS, APLP2, APMAP, APOA4, APOA5, APOB, APOBEC3G, APOC1, APOC3, APOE, APOF, APOH, APOL1, APOL3, APOM, APP, ARB2A, ARF4, ARFIP1, ARG1, ARHGAP25, ARHGAP45, ARHGEF25, ARL3, ARRB1, ARSA, ARSB, ARSK, ART3, ART4, ASAH2, ASF1A, ASGR1, ASIP, ASL, ASPH, ASPN, ASRGL1, ATF6B, ATP1B2, ATRN, ATXN3, AZGP1, B3GALT6, B3GLCT, B3GNT2, B3GNT8, B4GALT1, B4GALT2, B4GALT6, B4GALT7, BCAM, BCHE, BDH2, BDNF, BGN, BIN1, BMP7, BMPER, BOC, BPHL, BPI, BPIFA2, BPIFB1, BPNT1, BPNT2, BRSK2, BST1, BTC, BTD, BTN3A3, BTNL8, C1GALT1C1, C1QC, C1QL1, C1QTNF3, C1QTNF5, C1QTNF9, C1R, C1RL, C1S, C1orf198, C1orf56, C2, C3, C4BPA, C5, C6, C7, C8G, C9, CA1, CA10, CA11, CA13, CA3, CA6, CA8, CACNA2D3, CADM1, CALCB, CAMP, CAPN2, CASP3, CASS4, CAT, CBL, CBLN1, CBLN4, CBR1, CBR3, CCDC126, CCDC134, CCDC80, CCL11, CCL14, CCL15, CCL16, CCL17, CCL18, CCL21, CCL22, CCL23, CCL25, CCL28, CCL3, CCL3L1, CCL4L1, CCL5, CCL7, CCL8, CCM2, CCN4, CCN5, CCNH, CCS, CCT5, CD109, CD14, CD160, CD177, CD200, CD200R1, CD209, CD274, CD300A, CD300C, CD33, CD36, CD4, CD46, CD48, CD55, CD58, CD59, CD5L, CD68, CD7, CD72, CD8A, CDCP1, CDH17, CDH5, CDHR5, CDKN1B, CDNF, CDON, CEACAM8, CEL, CELA2A, CETN3, CFB, CFD, CFH, CFHR1, CFHR2, CFHR3, CFHR4, CFHR5, CFI, CFL2, CFP, CHAD, CHGA, CHI3L1, CHI3L2, CHIT1, CHKB, CHL1, CHRD, CHRDL1, CHRDL2, CHST11, CHST12, CHST15, CHST4, CHST9, CILP2, CINP, CLEC11A, CLEC12A, CLEC1B, CLEC4C, CLIC5, CLINT1, CLMP, CLN5, CLPS, CLSTN2, CMBL, CMPK1, CNDP1, CNN1, CNP, CNPY3, CNRIP1, CNTFR, CNTN1, CNTN2, CNTN4, CNTN5, CNTNAP2, COCH, COL10A1, COL11A2, COL15A1, COL18A1, COL1A1, COL2A1, COL3A1, COL6A1, COL6A2, COL6A3, COL9A1, COLEC11, COLEC12, COLGALT1, COMP, CPA4, CPB1, CPB2, CPLX1, CPM, CPN2, CPNE1, CPOX, CPQ, CPXM1, CPZ, CR1, CR2, CRABP2, CRADD, CRAT, CREB3L4, CREG1, CRELD1, CRHBP, CRIPTO, CRISP2, CRISPLD2, CRLF1, CRNN, CROT, CRP, CRTAC1, CRTAM, CRYBB1, CRYGD, CRYZ, CSF1R, CSF2RB, CSGALNACT2, CSRP1, CST1, CST2, CST3, CST4, CST5, CST6, CST7, CTRB1, CTRB2, CTSB, CTSD, CTSH, CTSO, CTSS, CTSV, CXCL1, CXCL10, CXCL11, CXCL12, CXCL16, CXCL5, CXCL6, CYB5A, CYB5R2, CYRIB, CYTL1, DAPK2, DARS1, DARS2, DBI, DBNL, DCLK1, DCTD, DCTPP1, DCXR, DDOST, DDT, DECR2, DEFB1, DHX58, DKK1, DKK3, DLG3, DLK1, DLK2, DLL1, DNAJB1, DNAJB12, DNAJB14, DNAJB4, DNAJB6, DNAJC17, DNER, DNPH1, DPEP1, DPEP2, DPP7, DPT, DPY30, DSCAM, DSG2, DTD1, DTD2, DTYMK, DUT, DYNLL2, EBI3, ECH1, ECHS1, ECI1, ECI2, ECM1, EDA, EDAR, EDIL3, EFEMP1, EFNA3, EFNA5, EFNB2, EGF, EGFL6, EGFLAM, EGFR, EGLN1, EIF1AD, ELANE, ELMO1, EMILIN3, ENG, ENGASE, ENO3, ENPEP, ENPP2, ENPP5, ENPP6, ENPP7, ENTPD5, ENTPD6, EPB41, EPHA1, EPHA10, EPHA2, EPHA4, EPHA5, EPHB1, EPHB2, EPHB4, EPO, ERAP1, ERAP2, ERBB3, ERO1B, ESAM, ESD, ESM1, ESS2, ETFA, EVA1C, EVL, F10, F11, F13B, F2, F5, F7, F8, F9, FABP1, FAH, FAIM, FAM151A, FAM171B, FAM177A1, FAM20A, FAM20B, FAM234B, FAM3B, FAM3D, FAP, FAS, FASN, FBLN1, FBLN5, FBP1, FBP2, FCER2, FCGR2A, FCGR2B, FCGR3B, FCMR, FCN1, FCN2, FCRL1, FCRL3, FCRL4, FCRL6, FCRLB, FER, FETUB, FGF23, FGFBP1, FGFBP3, FGFR1, FGFR3, FGG, FGL1, FGR, FH, FHIT, FIS1, FJX1, FKBP1B, FKBP2, FKBP4, FLRT2, FLRT3, FLT4, FMOD, FN1, FOLR2, FOLR3, FOXO3, FRZB, FSTL1, FSTL4, FUT3, FUT5, FUT8, G6PD, GAA, GALNT13, GALNT16, GALP, GAS1, GAS6, GATM, GC, GCA, GCKR, GCLM, GDF15, GFER, GFRA1, GFRA2, GFRAL, GGH, GGPS1, GHR, GKN2, GLA, GLB1, GLCE, GLIPR2, GLO1, GLRX, GLRX2, GLRX3, GLTPD2, GM2A, GMPR2, GNLY, GNMT, GNPDA1, GNPTG, GOLM1, GP1BA, GP6, GPC1, GPC5, GPCPD1, GPNMB, GPX7, GRAMD1C, GREM1, GREM2, GRN, GSN, GSR, GSS, GSTA1, GSTM1, GSTM3, GSTM4, GSTO1, GSTP1, GSTT1, GSTZ1, GUK1, GXYLT1, GZMB, GZMK, H6PD, HADH, HAGH, HAPLN1, HAPLN4, HAVCR1, HAVCR2, HBZ, HDGF, HDGFL3, HDHD2, HDHD3, HEBP1, HEXB, HEXIM1, HEXIM2, HGD, HGFAC, HHIP, HIBCH, HK2, HLA-DQA2, HMOX1, HNRNPAB, HOMER2, HP, HPCAL1, HPGDS, HRG, HS6ST1, HS6ST3, HSD17B14, HSP90B1, HSPA13, HSPA1A, HSPA1B, HSPA1L, HSPB1, HSPG2, HTATIP2, HTN3, HTRA1, HYAL1, IBSP, ICAM1, ICAM4, ICAM5, ICOSLG, IDH1, IDI1, IDI2, IDS, IDUA, IFI16, IFIT3, IFNAR1, IFNGR1, IGBP1, IGDCC4, IGF1R, IGF2R, IGFALS, IGFBP1, IGFBP2, IGFBP3, IGFBP4, IGFBP5, IGFBP7, IGFLR1, IGLL1, IGLON5, IGSF3, IGSF8, IL10RB, IL12B, IL12RB1, IL13RA1, IL15RA, IL16, IL17B, IL17RA, IL17RD, IL18R1, IL18RAP, IL1R1, IL1R2, IL1RAP, IL1RN, IL20RA, IL22, IL22RA2, IL27RA, IL2RA, IL2RB, IL33R, IL36R, IL5RA, IL6R, IL6ST, INHBB, INHBC, INPP5B, INSL5, INSR, IRAG1, IRF3, ISG15, ISLR2, ISOC1, ITGA2, ITIH1, ITIH2, ITIH3, ITIH4, ITIH5, ITLN1, ITPA, ITPKA, IVD, JAG1, JUND, KCNAB2, KDR, KIAA1549L, KIR2DL4, KIRREL2, KL, KLB, KLC1, KLK10, KLK11, KLK12, KLK13, KLK14, KLK3, KLK7, KLK8, KLKB1, KLRB1, KNG1, KPNA6, KREMEN1, KRT1, KRT20, KRT5, KYAT3, KYNU, LAG3, LAMC2, LANCL1, LAP3, LARGE1, LAYN, LBP, LCN1, LCN2, LCP1, LCT, LDHB, LDLRAP1, LEAP2, LECT2, LEFTY2, LEPR, LGALS2, LGALS3, LGALS3BP, LGALS4, LGALS9, LGALSL, LGMN, LGR4, LHB, LIFR, LILRA2, LILRA3, LILRA4, LILRA5, LILRA6, LILRB1, LILRB2, LILRB3, LILRB5, LIPN, LMAN2L, LOXL3, LPO, LRIG1, LRIG3, LRP10, LRP11, LRP12, LRP4, LRP8, LRPAP1, LRRC15, LRRC32, LRRTM4, LSAMP, LTF, LUM, LY75, LY9, LYPD3, LYPLAL1, LYVE1, LYZ, MAGI2, MAN1A2, MAN1C1, MAN2B2, MANBA, MANEA, MANF, MANSC1, MANSC4, MAPK12, MAPK13, MAPK3, MAPK8, MAPK9, MAPKAPK2, MAPRE1, MAPRE2, MARK3, MASP1, MATN2, MATN3, MATN4, MAX, MBL2, MCEE, MCEMP1, MCF2L, MDGA1, MDGA2, MDK, MET, METAP1, METTL24, MFAP2, MFAP4, MFGE8, MGAT2, MGAT4B, MGP, MIA, MICA, MICB, MIF, MINPP1, MMAB, MMP1, MMP10, MMP12, MMP13, MMP19, MMP7, MMP8, MMP9, MPG, MPO, MPPED2, MRC2, MSMB, MSMP, MSR1, MST1, MTHFD2, MTHFS, MTHFSD, MTRF1L, MUC16, MVD, MX1, MXRA7, MXRA8, MYBPC1, MYOC, MYOM2, MYORG, MYZAP, NAAA, NADK, NAGK, NAGLU, NAGPA, NANS, NAPG, NAXE, NBL1, NCAM1, NCAM2, NCAN, NCR1, NCR3, NDE1, NDST1, NECTIN4, NELL1, NEO1, NETO1, NFASC, NHEJ1, NID1, NID2, NIT2, NLGN1, NLGN4X, NMB, NME2, NME4, NMRAL1, NMRK1, NMT2, NNMT, NOG, NOTCH1, NPDC1, NPL, NPNT, NPPA, NPPB, NPTX1, NPTX2, NPTXR, NPW, NQO1, NQO2, NRCAM, NRP1, NRP2, NT5C2, NT5C3A, NT5C3B, NT5DC3, NT5E, NT5M, NTF3, NTM, NTN1, NTN4, NTNG1, NTRK2, NTRK3, NUCB1, NUDCD3, NUDT1, NUDT12, NUDT2, NUDT5, OAF, OBP2B, OGN, OLFM1, OLFM2, OLFML3, OMG, OSMR, OTC, OXT, P4HB, PAM, PARK7, PATE4, PCBD1, PCDH10, PCDH9, PCNP, PCOLCE, PCOLCE2, PCSK1, PCSK2, PCSK7, PCSK9, PCYOX1, PDCD1LG2, PDCD5, PDCD6, PDCD6IP, PDE5A, PDGFD, PDGFRA, PDGFRB, PDGFRL, PDIA5, PDLIM1, PDLIM4, PDXK, PEAR1, PEBP1, PECR, PENK, PF4, PF4V1, PFKM, PGLS, PGLYRP1, PGLYRP2, PGLYRP3, PGM1, PGM2, PHEX, PHPT1, PI3, PIGR, PILRA, PIN4, PIP, PIR, PKDCC, PKLR, PKP2, PLA2G12B, PLA2G2A, PLA2G7, PLA2R1, PLAAT2, PLAT, PLAU, PLAUR, PLCG1, PLCG2, PLD3, PLEK, PLEKHA1, PLEKHA7, PLG, PLTP, PLXNA1, PLXNA4, PLXNB2, PLXNC1, PLXND1, PMM2, PNKP, PNLIPRP1, PNLIPRP2, PNP, POFUT1, POFUT3, POGLUT3, POLI, POLM, POR, POSTN, PPA1, PPA2, PPCS, PPIC, PPID, PPIE, PPIL1, PPP1R14A, PPP1R1A, PPT1, PRCP, PRDX1, PREP, PRKCA, PROC, PROK2, PROS1, PRSS2, PRSS22, PRSS3, PRSS57, PRSS8, PRTN3, PRXL2A, PSAP, PSAPL1, PSAT1, PSG3, PSG4, PSG5, PSG9, PSMB1, PSMB4, PSMD9, PSME1, PSME2, PTEN, PTGDS, PTGFRN, PTGR1, PTGR3, PTHLH, PTK7, PTN, PTPN9, PTPRU, PXDN, PYGL, PZP, QPCT, QPCTL, QSOX2, RAB1A, RAB22A, RAB31, RAB6B, RAD23B, RALB, RARRES1, RARRES2, RBP1, RBP4, RBP5, RBP7, RCN1, RECQL, REG1A, REG1B, REG3A, REG3G, REG4, RELT, REN, RET, RETN, RFESD, RFK, RGMA, RGMB, RGS18, RIDA, RIGI, RIPK2, RMDN1, RNASE1, RNASE2, RNASE3, RNASE4, RNASE6, RNASET2, RNPEP, ROBO1, ROR1, ROR2, RPE, RPS6KA1, RRM1, RSPO1, RSPO3, RSPO4, RTN4IP1, RTN4R, RTP4, S100A12, S100A14, S100A16, S100A2, S100A4, S100A6, S100A7, SAA1, SAA2, SAA4, SAR1A, SARS2, SAT2, SBDS, SCARA5, SCARF1, SCARF2, SCG3, SCGB3A1, SCO2, SCUBE1, SCUBE3, SDF2, SELENOW, SELL, SELP, SELPLG, SEMA3C, SEMA3E, SEMA3G, SEMA4A, SEMA5A, SEMA6A, SEMA7A, SEPSECS, SERPINA1, SERPINA10, SERPINA11, SERPINA12, SERPINA3, SERPINA4, SERPINA5, SERPINA7, SERPINA9, SERPINB1, SERPINB13, SERPINB5, SERPINB8, SERPINE1, SERPINE2, SERPINF1, SERPINF2, SERPING1, SERPINH1, SEZ6L, SF3B4, SFRP1, SFRP4, SFTPB, SFTPD, SH2D1A, SH3BGRL2, SH3BP2, SH3GLB2, SHANK3, SHBG, SHH, SHMT1, SIAE, SIGLEC1, SIGLEC12, SIGLEC14, SIGLEC5, SIGLEC6, SIGLEC7, SIGLEC9, SIRPA, SIRPB1, SIRPG, SLAMF6, SLAMF7, SLITRK1, SLITRK3, SLITRK4, SLITRK5, SLITRK6, SLPI, SMAD1, SMAP1, SMOC1, SMOC2, SMPD1, SMPDL3A, SNPH, SNUPN, SNX1, SNX8, SOD3, SORCS1, SORD, SPARCL1, SPATA20, SPHK1, SPINK1, SPINK2, SPINK4, SPINK6, SPINK7, SPINT1, SPINT2, SPINT3, SPOCK2, SPOCK3, SPON1, SPON2, SPP1, SRA1, SRGN, SRI, SRL, ST3GAL1, ST3GAL6, ST6GALNAC6, ST8SIA6, STAMBPL1, STARD5, STAT3, STAT6, STIM1, STX7, STX8, SULT1A3, SUMO3, SVEP1, SWAP70, SYK, SYTL4, TAC1, TAFA5, TAGLN, TAGLN2, TALDO1, TAPBP, TAPBPL, TAX1BP3, TBCB, TBCE, TCEA2, TCL1A, TCN1, TCN2, TEC, TEK, TES, TESC, TF, TFF1, TFF2, TFF3, TFPI, TFPI2, TGFBI, TGFBR3, TGM3, TGM4, THBS2, THBS3, THBS4, THG1L, THSD1, THYN1, TIE1, TIGIT, TIMD4, TIMP1, TIMP2, TIMP3, TIMP4, TINAGL1, TIRAP, TLL1, TLR1, TLR3, TMEM106A, TMEM132A, TMEM132B, TMEM132C, TMEM132D, TMEM190, TMEM9, TNC, TNFAIP3, TNFAIP6, TNFAIP8, TNFRSF11B, TNFRSF17, TNFRSF19, TNFRSF1A, TNFRSF1B, TNFRSF21, TNFSF12, TNFSF13B, TNFSF14, TNFSF15, TNFSF8, TNR, TNXB, TP53I3, TPI1, TPM4, TPP1, TPSAB1, TPSB2, TPST1, TPST2, TREM1, TREM2, TREML2, TRIL, TRIM3, TSG101, TSTD1, TTL, TWSG1, TXNDC15, TXNDC5, TXNL4B, TYRO3, UAP1, UBASH3B, UBE2F, UBLCP1, UBXN2B, UCMA, UGDH, UGT1A6, ULK3, UNC5B, UNC5C, UNC5D, UPP1, UROD, UROS, USP15, USP8, UST, VARS1, VASN, VAV1, VEGFA, VEGFD, VIM, VIT, VNN2, VOPP1, VPS26A, VSIR, VTA1, VTN, VWA1, VWA2, VWC2, VWF, WARS1, WFDC1, WFDC2, WFDC5, WFIKKN1, WFIKKN2, WIF1, XG, XRCC4, XXYLT1, YWHAB, ZG16, ZG16B, ZYX

Column: 10194_2024_1922_MOESM1_ESM.xlsx-Table_S3-Unnamed_1; 10194_2024_1922_MOESM1_ESM.xlsx-Table_S4-Table_S4_Results_of_Mendelian_Randomization_Analysis_for_Plasma_Proteins_Identified_as_Associated_with_Migraine_Risk; 10194_2024_1922_MOESM1_ESM.xlsx-Table_S5-Table_S5_Results_of_Reverse_MR_Analysis_for_Plasma_Proteins_Identified_as_Associated_with_Migraine_Risk
Genes (5): AIF1, CALCB, INPP5B, IRAG1, PNKP

Column: 10194_2024_1922_MOESM1_ESM.xlsx-Table_S6-Unnamed_1
Genes (4): CALCB, INPP5B, IRAG1, PNKP
